Paper: PMC6063728
Source: Rummagene, which extracts columns of genes from supplementary tables. Genes are given as human symbols even where the study used another organism, and not in the table's order.

Column: elife-36333-supp2.xlsx-5_FDR_CG_genes-Top_Hs_Ortholog
Caption: be described for 303 of them. Among these 303 genes, 251 have human orthologs (**Supplementary file 2**)  Uncharacterized (‘CG’) genes and insect-specific fitness essential genes
Genes (263): CES4A, LAMTOR2, DPYS, TRMT6, COX18, CNPPD1, TOR2A, THAP8, CSGALNACT1, GTF3C1, INPP5K, IBA57, MITD1, DNAAF19, NOP10, DPH6, ELP5, RBM22, LSM8, MTX1, RBM28, HAPSTR1, ZNHIT6, RAMAC, LUC7L, ATP13A3, SLC33A1, DHRS7B, PXMP2, NDUFAF7, HINFP, COQ3, UTP6, BCKDHB, DDX24, LRRFIP2, GPN2, LCMT1, PTCD3, PELP1, GOLT1B, RRP36, CPSF6, SF3B6, CLPX, PHRF1, DNAJC2, FSAF1, TBCA, CCT2, PDRG1, ZNF318, CARHSP1, DPYD, TAMM41, EIF3F, TMEM63A, GPKOW, FBXL12, ELOVL5, INO80C, SMARCA4, RPF1, HIKESHI, NUP153, GLRX3, CGAS, PRDM10, ZFAND6, NIP7, RBM18, TIMM29, NFRKB, ASNSD1, ZSWIM8, ARL14EP, PGP, UXS1, DPCD, RBM19, ISY1, TRUB2, TEX10, COQ10A, TXNDC17, MRPL57, COA6, LARP4, GLIPR1L2, ZC3H18, MECR, NUP188, HSPE1, UQCC6, TCF25, SKIC3, MAK16, RPRD2, TSEN34, SLC25A10, CTU1, GK, IDS, GPATCH1, NOP2, ZNF226, VAC14, RMND1, CCDC82, DPH1, NFS1, PREB, RFC4, BCS1L, KCTD9, NUBP1, PMVK, SLC25A25, MRPS27, SMNDC1, SLC2A8, DLST, COX19, SENP7, EIF3K, SHQ1, COA7, GPT, WDR75, DHDDS, FPGS, PDCD11, GTPBP2, TBC1D7, MTG2, DNAJC19, WDR33, CIZ1, INO80B, CDV3, NSRP1, TMEM70, GNAQ, DDX47, PRPF40B, DNAJC24, HSPA14, BRI3, ALKBH4, PUS10, PUS7, RBM25, RBMX2, KXD1, TKT, RTEL1, CAAP1, PPP6R3, SF3B2, PISD, PGLS, SLC2A12, TIMM22, DNAJB12, ECHS1, SLC66A2, KLF8, YME1L1, GGNBP2, PDHB, GTF3C6, ZNF830, TCHP, FNIP2, ALG11, TRMT61A, MTIF3, SF3A1, EMG1, BMS1, RRP15, DTYMK, PLA2G15, NUDT21, DHPS, TSEN54, PLPP5, DLD, HIGD2A, PHF12, GTPBP10, METTL17, RPAP2, WDR36, MIPEP, EIF1B, PRPS1, NDOR1, RPE, AHCTF1, CCDC137, CCT4, SETD4, PAXBP1, PIERCE1, FBXO41, WIZ, CTU2, EFTUD2, EIF1AD, PYROXD1, SYS1, SNAI1, LAMTOR5, IMP4, MOV10, ABITRAM, RABIF, MVD, GPN3, DERA, IDI1, DIS3L2, WDR18, ELOVL7, NIF3L1, WBP11, CDC40, NOC3L, MMS22L, GTF3A, TMEM267, RBM12B, TAX1BP3, MTRR, POP5, SYF2, TPK1, ARL6IP6, TMEM258, DDX54, POLR1F, POP4, NRDC, ATP13A1, ABT1, RPN1, AQR, DNLZ, COG1, WDR43, CIAO3, UTP15, ROMO1, TIMM44, RFWD3, TRNT1, SHMT1, RBM42, KCMF1, ABCF1, ARSI, TBC1D20
